Paper: PMC4006705
Gene lists read by software from the paper's tables and supplementary files (Rummagene). Names were converted to human gene symbols, whatever the organism studied; row order is not kept.

Column: pcbi.1003592.s004.docx-0-Interaction_Partner
Caption: ID: 1PZN. Two proteins, RAD51L3 and XRCC3, had six and seven diseases-associated nsSNPs, correspondingly (**Table S3**)  Disease associated mutations studied in the two case studies. Predictions are made using the most accurate classifier for the second 2-class problem, disruptive (D) and preserving (P) PPI mutations.(DOCX)  Click here for additional data file
Genes (5): HNF1A, PCBD1, RAD51B, RAD51C, XRCC2
